Paper: PMC8604908
Source: Rummagene, which extracts columns of genes from supplementary tables. Genes are given as human symbols even where the study used another organism, and not in the table's order.

Column: 41598_2021_Article_1928.nxml--Primer_ID
Caption: selected based on a literature survey (Fig. 6). The primers for the osmo-responsive genes NFAT5**2**  The details of the Primers used for gene expression studies in the studySLC9C1ReverseHSP90AB1EFHD1ENO1NFAT5MT-ND2MT-CO1ADAM1BPRM1RPL23GAPDHCDH1CKITPTPRC
Genes (12): NFAT5, PTPRC, CDH1, HSP90AB1, GAPDH, ENO1, MT-CO1, RPL23, EFHD1, SLC9C1, MT-ND2, PRM1
